Source: Rummagene, which extracts columns of genes from supplementary tables. Genes are given as human symbols even where the study used another organism, and not in the table's order.

Genes (313): ABL1 ACVR1 ACVR1B AFAP1L2 AHR AIF1 AKAP8 ALOX15B ANAPC10 ANAPC11 ANAPC2 ANAPC4 ANAPC5 ANLN APBB1 APBB2 APC ARAP1 ASNS ATM ATR ATRIP AURKA BCAT1 BCCIP BIRC5 BMP2 BMP4 BMP7 BOLL BRCA2 BRSK1 BTG3 BTG4 BUB1 BUB1B CCNA1 CCNA2 CCND1 CCND2 CCND3 CCNE2 CCNG1 CCNG2 CCNK CCNT1 CCNT2 CCP110 CD28 CDC123 CDC16 CDC20 CDC23 CDC25A CDC25B CDC25C CDC27 CDC37 CDC45 CDC6 CDC7 CDCA5 CDK10 CDK13 CDK2 CDK2AP1 CDK4 CDK5R1 CDK5R2 CDK5RAP1 CDK5RAP3 CDK6 CDK7 CDKN1A CDKN1B CDKN1C CDKN2A CDKN2B CDKN2C CDKN2D CDKN3 CDT1 CENPE CENPF CEP250 CETN1 CETN3 CHEK1 CHEK2 CHFR CHMP1A CIT CITED2 CKAP5 CKS1B CKS2 CLIP1 CNTROB CUL1 CUL2 CUL3 CUL4A CUL5 CXCL8 DBF4 DCTN2 DCTN3 DDB1 DDX11 DHRS2 DIRAS3 DLG1 DLGAP5 DMC1 DTYMK E2F1 EGF EGFL6 EIF4G2 EPGN ERCC2 ERCC3 EREG ERN1 ESPL1 FANCG FASTKD4 FBXO5 FOXC1 FOXN3 FOXO4 FYRD1 GADD45A GAS1 GAS7 GFI1 GFI1B GML GMNN GPS1 GPS2 GSPT1 GTF2H1 GTPBP4 HCFC1 HERC5 HEXIM1 HEXIM2 HPGD HSPA2 HUS1 IFNW1 ING4 INHA INHBA JMY KAT2B KATNA1 KHDRBS1 KIF11 KIF15 KIF22 KIF23 KIF25 KIF2C KNTC1 KPNA2 KRT7 LATS1 LATS2 LIG3 MAD2L1 MAD2L2 MADD MAP2K6 MAP3K11 MAP3K20 MAPK12 MCM2 MDM4 MFN2 MLF1 MNAT1 MPHOSPH6 MPHOSPH9 MRE11 MSH4 MSH5 MYC MYH10 MYO16 NAE1 NASP NBN NCAPH NDC80 NDE1 NEK11 NEK2 NEK6 NOLC1 NOTCH2 NPM1 NPM2 NUMA1 NUSAP1 P3H4 PA2G4 PAFAH1B1 PAM PBRM1 PCBP4 PDS5B PFDN1 PIM2 PIN1 PKMYT1 PLAGL1 PLK1 PML POLA1 POLD1 POLE PPM1G PPP1R13B PPP1R15A PPP1R9B PPP2R3B PPP5C PPP6C PRC1 PRMT5 PRUNE2 PTEN PTPRC RABGAP1 RACGAP1 RAD1 RAD17 RAD21 RAD50 RAD51 RAD51B RAD51D RAD52 RAD54B RAD54L RAD9A RAN RASSF1 RB1 RBBP8 RCC1 REC8 RGCC RHOB RINT1 RPRM RUNX3 SAC3D1 SASS6 SERTAD1 SESN1 SH3BP4 SKP2 SMAD3 SMC1A SMC3 SMC4 SPDYA SPHK1 SPO11 STAG3 STK11 STMN1 STRN3 SUGT1 SUN2 SYCP1 TAF1 TAF1L TARDBP TBX3 TENT4A TGFA TGFB1 TGFB2 TIMELESS TIPIN TMEM8B TOP3A TP53 TP53BP2 TPD52L1 TPX2 TRIAP1 TTK TTN TUBE1 TUBG1 UBB UBE2C UHMK1 UHRF2 UPF1 USH1C USP16 XPC XRCC2 ZBTB17 ZNRD2 ZW10 ZWINT
Column: 12885_2021_8714_MOESM1_ESM.xlsx-Table_S8-Table_S8_List_of_the_cell_cycle_associated_genes_from_GSEA_CELL_CYCLE_GO_0007049; 12885_2021_8714_MOESM1_ESM.xlsx-Table_S13-Unnamed_1
Caption: tissue samples, including HCC primary and recurrent tissues from patients undergoing liver transplantation (Table S**1**)  Additional file 1

Genes (313): ABL1 ACVR1 ACVR1B AFAP1L2 AHR AIF1 AKAP8 ALOX15B ANAPC10 ANAPC11 ANAPC2 ANAPC4 ANAPC5 ANLN APBB1 APBB2 APC ARAP1 ASNS ATM ATR ATRIP AURKA BCAT1 BCCIP BIRC5 BMP2 BMP4 BMP7 BOLL BRCA2 BRSK1 BTG3 BTG4 BUB1 BUB1B CCNA1 CCNA2 CCND1 CCND2 CCND3 CCNE2 CCNG1 CCNG2 CCNK CCNT1 CCNT2 CCP110 CD28 CDC123 CDC16 CDC20 CDC23 CDC25A CDC25B CDC25C CDC27 CDC37 CDC45 CDC6 CDC7 CDCA5 CDK10 CDK13 CDK2 CDK2AP1 CDK4 CDK5R1 CDK5R2 CDK5RAP1 CDK5RAP3 CDK6 CDK7 CDKN1A CDKN1B CDKN1C CDKN2A CDKN2B CDKN2C CDKN2D CDKN3 CDT1 CENPE CENPF CEP250 CETN1 CETN3 CHEK1 CHEK2 CHFR CHMP1A CIT CITED2 CKAP5 CKS1B CKS2 CLIP1 CNTROB CUL1 CUL2 CUL3 CUL4A CUL5 CXCL8 DBF4 DCTN2 DCTN3 DDB1 DDX11 DHRS2 DIRAS3 DLG1 DLGAP5 DMC1 DTYMK E2F1 EGF EGFL6 EIF4G2 EPGN ERCC2 ERCC3 EREG ERN1 ESPL1 FANCG FASTKD4 FBXO5 FOXC1 FOXN3 FOXO4 FYRD1 GADD45A GAS1 GAS7 GFI1 GFI1B GML GMNN GPS1 GPS2 GSPT1 GTF2H1 GTPBP4 HCFC1 HERC5 HEXIM1 HEXIM2 HPGD HSPA2 HUS1 IFNW1 ING4 INHA INHBA JMY KAT2B KATNA1 KHDRBS1 KIF11 KIF15 KIF22 KIF23 KIF25 KIF2C KNTC1 KPNA2 KRT7 LATS1 LATS2 LIG3 MAD2L1 MAD2L2 MADD MAP2K6 MAP3K11 MAP3K20 MAPK12 MCM2 MDM4 MFN2 MLF1 MNAT1 MPHOSPH6 MPHOSPH9 MRE11 MSH4 MSH5 MYC MYH10 MYO16 NBN NCAPH NDC80 NDE1 NEK11 NEK2 NEK6 NOLC1 NOTCH2 NPM1 NPM2 NUMA1 NUSAP1 P3H4 PA2G4 PAFAH1B1 PAM PBRM1 PCBP4 PDS5B PFDN1 PIM2 PIN1 PKMYT1 PLAGL1 PLK1 PML POLA1 POLD1 POLE PPM1G PPP1R13B PPP1R15A PPP1R9B PPP2R3B PPP5C PPP6C PRC1 PRMT5 PRUNE2 PTEN PTPRC RABGAP1 RACGAP1 RAD1 RAD17 RAD21 RAD50 RAD51 RAD51B RAD51D RAD52 RAD54B RAD54L RAD9A RAN RASSF1 RB1 RBBP8 RCC1 REC8 RGCC RHOB RINT1 RPRM RUNX3 SAC3D1 SASS6 SERTAD1 SESN1 SH3BP4 SIK1 SKP2 SMAD3 SMC1A SMC3 SMC4 SPDYA SPHK1 SPO11 STAG3 STK11 STMN1 STRN3 SUGT1 SUN2 SYCP1 TAF1 TAF1L TARDBP TBX3 TENT4A TFF2 TGFA TGFB1 TGFB2 TIMELESS TIPIN TMEM8B TOP3A TP53 TP53BP2 TPD52L1 TPX2 TRIAP1 TTK TTN TUBE1 TUBG1 UBB UBE2C UHMK1 UHRF2 UPF1 USH1C USP16 XPC XRCC2 ZBTB17 ZNRD2 ZW10 ZWINT
Column: 12885_2021_8714_MOESM1_ESM.xlsx-Table_S8-Unnamed_2
Caption: tissue samples, including HCC primary and recurrent tissues from patients undergoing liver transplantation (Table S**1**)  Additional file 1

Genes (8): BMP2 CDKN1C MLF1 MYC PAM PPP1R15A TPD52L1 TUBE1
Column: 12885_2021_8714_MOESM1_ESM.xlsx-Table_S9-Unnamed_6
Caption: tissue samples, including HCC primary and recurrent tissues from patients undergoing liver transplantation (Table S**1**)  Additional file 1

Genes (1242): AAR2 ABCB6 ABCE1 ABHD18 ABHD4 ABHD5 ACTN2 ACVR2A ADA ADAM12 ADAM19 ADAMTS10 ADAMTS17 ADAMTS18 ADAMTS2 ADAMTS5 ADAMTS7 ADAMTS9 ADCYAP1R1 AFF4 AGO1 AGO2 AGO3 AGPAT4 AHR AK1 AKAIN1 AKAP13 AKAP19 AKAP5 AKT3 ALKBH6 ALS2 AMER1 AMFR AMMECR1 AMMECR1L AMOT ANK1 ANK3 ANKFY1 ANKRD13B ANKRD13C ANKRD27 ANKRD52 ANTXR2 AP1G1 AP1S1 AP3M1 AP4E1 AP5S1 APC APLNR AQP4 ARF5 ARFGEF2 ARHGAP31 ARHGAP36 ARHGEF10 ARHGEF4 ARID1B ARK2C ARL4A ARL5B ARMC8 ARNT ARPP19 ARRB1 ARRDC3 ARRDC4 ARSB ARVCF ASAP2 ASIC1 ASXL3 ATAD2B ATG14 ATG9A ATP1B1 ATP1B4 ATP2B2 ATP2B4 ATP5MC3 ATP6V1A ATRN ATXN1 B3GALT1 B3GNT5 BACE1 BACH2 BAHD1 BAK1 BAX BBC3 BCL11B BCL2L2 BCL7A BCL9L BCORL1 BDKRB2 BEAN1 BICD1 BLMH BLTP3B BMF BMP1 BRWD1 BRWD3 BSDC1 BSND BTBD7 BTG2 C11orf87 C1QTNF6 C1orf21 C1orf226 C21orf91 C5orf15 C5orf24 C9orf72 CA3 CACFD1 CACNA1A CACNA1B CACNA1C CACNG4 CACUL1 CALCR CALM3 CALU CAMK2G CAMK4 CAMKK2 CAMSAP2 CAND1 CAPN7 CASP7 CAV2 CAVIN1 CBX5 CBX6 CCDC117 CCDC28B CCDC50 CCDC85A CCDC88A CCN4 CCNA2 CCND2 CCNJ CCNL2 CCNT2 CCNYL1 CCSAP CCSER2 CD276 CDC42 CDC42BPA CDC42SE1 CDC7 CDCA4 CDK16 CDK6 CDKL2 CELF2 CELF6 CEMIP CEP41 CEP85L CEP97 CERS1 CFL2 CHFR CHIC2 CHMP6 CHSY1 CILP2 CLCN5 CLDN1 CLEC2L CLK2 CLMN CLPX CMPK1 CNIH1 CNNM2 CNOT6 CNOT8 CNR1 COL11A1 COL15A1 COL16A1 COL19A1 COL1A1 COL1A2 COL21A1 COL22A1 COL24A1 COL25A1 COL27A1 COL2A1 COL3A1 COL4A1 COL4A2 COL4A3 COL4A4 COL4A5 COL4A6 COL5A1 COL5A2 COL5A3 COL6A2 COL6A3 COL6A6 COL7A1 COL8A1 COL9A1 COMMD2 CPEB3 CPM CPS1 CPSF7 CREB5 CRELD1 CRISPLD1 CSGALNACT2 CSPG4 CSRNP2 CTC1 CTDSPL2 CTNNBIP1 CTNND1 CTPS1 CTSF CUEDC1 CX3CL1 CXADR CYB561D1 CYCS CYTH3 DAAM1 DAAM2 DAB1 DAB2IP DCAF12 DCAF12L1 DCAF7 DCLK3 DCP2 DCUN1D4 DCUN1D5 DCX DDI2 DDX11 DDX3X DDX3Y DDX46 DDX6 DEDD DENND2C DENND5B DENND6A DGKD DGKH DHTKD1 DIABLO DIAPH2 DICER1 DIO2 DIP2B DIP2C DIRAS1 DIXDC1 DLG2 DLGAP2 DNAJB11 DNAJB14 DNAL1 DNM3 DNMT3A DNMT3B DOLPP1 DOT1L DPP4 DPYSL2 DPYSL3 DPYSL5 DRP2 DSC2 DSG3 DTWD2 DTX4 DUSP2 DUSP22 DYNLT1 E2F7 EDC3 EED EEF1AKMT3 EFNA5 EHD2 EIF2S1 EIF2S2 EIF3J EIF4E2 EIF4E3 ELAVL4 ELF2 ELMO2 ELN ELOVL4 EMB EML4 EML5 EML6 EMP1 EMP2 EMSY EN1 ENAH ENHO ENPP2 ENTPD7 EOMES EPB41L1 EPB41L4B EPC1 EPHB3 EPOR EPS15 ERBIN ERC1 ERCC6 ERLIN2 ERP44 ETV4 ETV6 EXOC7 EXT1 F11R FAM124A FAM131B FAM13B FAM167A FAM168B FAM184B FAM193B FAM241A FAM3C FAM53C FASTK FAXC FBN1 FBRS FBXL18 FBXL20 FBXO28 FBXO42 FBXW2 FBXW7 FBXW9 FCHO1 FEM1A FEM1B FERMT2 FGD4 FIGN FKBP14 FKBP4 FMN1 FMNL3 FNDC5 FOS FOXJ2 FOXN2 FOXN3 FOXO3 FOXP1 FRAS1 FRAT2 FREM1 FREM2 FRMD4A FRS2 FSTL1 FTCD FZD4 FZD5 G3BP1 G6PC1 GAB1 GAB2 GABPB2 GABRB1 GAN GARRE1 GAS2L3 GAS7 GATC GEMIN2 GGA1 GGCT GID4 GID8 GJD2 GLB1L GLIS2 GLIS3 GLYCTK GMEB1 GMFB GNA13 GNB4 GNG12 GNG2 GNS GOLGA7 GOPC GPAM GPCPD1 GPR37 GPR50 GPR85 GPX7 GRAMD1B GRAP2 GRIN2B GRIP1 GRM4 GRPEL2 GSK3B GSTA4 GTPBP2 GXYLT2 H2AX HAPLN1 HAPLN3 HAPSTR1 HAS2 HAS3 HBEGF HBP1 HDAC4 HDGF HDIP1 HECW1 HELZ HEPACAM HEY2 HEYL HIF3A HIP1 HLF HMCN1 HMGCR HMGCS1 HMGN3 HNF4G HNRNPF HNRNPUL1 HOMER1 HOOK3 HOXC13 HOXD12 HRK HS3ST3B1 HSPA4L HTR6 HTR7 HYCC2 ICOS ID1 IDE IFFO1 IFFO2 IFI30 IFNG IGF1 IGF2BP1 IGSF1 IL10RB IL17RD IL1RAP IL5RA ILDR2 IMPDH1 INA ING2 INO80D INSIG1 INSRR IQCJ-SCHIP1 IREB2 IRGQ IRS1 ISG20L2 ISL1 ISLR2 ITGA11 ITGA6 ITGB1 JARID2 JAZF1 JMJD1C JMY JOSD1 JPT1 KATNBL1 KBTBD8 KCNC3 KCNIP2 KCNJ12 KCNJ6 KCNK10 KCNRG KCNV1 KCTD1 KCTD15 KCTD20 KCTD3 KCTD5 KDM2A KDM4B KDM5A KDM5B KDM5C KDM6B KIAA1549 KIAA1549L KIF26A KIF26B KIF3B KIF5A KIF5B KIRREL1 KLF12 KLF4 KLHDC10 KLHDC3 KLHL25 KLHL28 KLHL42 KLHL8 KLHL9 KMT5A KMT5B KMT5C KNOP1 KPNA1 KPNA4 KPNB1 L3MBTL4 LAMA2 LAMC1 LAMTOR1 LARP4B LASP1 LDLRAD3 LDLRAD4 LDLRAP1 LEP LGI3 LGSN LIF LIG3 LIMS1 LIN7A LMLN LMX1A LNPEP LOX LOXL2 LOXL4 LPGAT1 LPL LRATD2 LRP6 LRPAP1 LRRC28 LRRC58 LRRC59 LSM11 LSM14B LTBR LYSMD1 MACROH2A1 MAFB MAFG MANEAL MAP2K6 MAP3K2 MAP4K4 MAP6D1 MAPK10 MAPK8 MAPKBP1 MAPRE1 MAPRE2 MARCHF1 MARCHF7 MARK3 MAT1A MAT2A MATCAP1 MATCAP2 MAU2 MAZ MBD5 MBLAC2 MBTD1 MCL1 MCMBP MED12L MED26 MED28 MEGF6 MEST METAP2 MEX3B MFAP2 MFAP3 MGA MGAT4B MIB1 MIDEAS MIEF1 MIER3 MIF4GD MIGA2 MINAR1 MLF1 MLIP MLLT11 MLXIP MMD2 MMP16 MMP2 MMP24 MOB1A MOB1B MOG MORF4L1 MOSPD2 MPZL3 MRE11 MRTO4 MSL1 MSTN MTMR4 MTMR9 MTSS2 MTX3 MXD1 MXI1 MYBL2 MYCN MYL6 MYO16 MYO18A N4BP2 N4BP2L1 NAA10 NAA40 NAA60 NANOS1 NANP NAPB NARF NASP NATD1 NAV1 NAV2 NAV3 NCKAP5 NCKAP5L NCMAP NCOA3 NCOA4 NCOR2 NDN NDST1 NEBL NECTIN1 NEGR1 NEXMIF NFAT5 NFATC3 NFATC4 NFIA NFIB NFIC NFIX NGRN NHLRC2 NID1 NIPSNAP3A NIPSNAP3B NIT2 NKAIN1 NKAPD1 NKIRAS2 NKRF NLGN3 NLRX1 NOL4L NOTCH2 NPAS3 NPAS4 NPM3 NRAS NREP NRSN1 NSD1 NTNG2 NUCKS1 NUDT11 NUFIP2 NUP160 ONECUT1 ONECUT2 ORAI2 OSBP OSBPL3 OSBPL6 OSTC OTUB2 OTUD4 OTULIN OXTR P2RX5 P3H1 PAG1 PAIP2 PALM PALM2AKAP2 PAN2 PAPOLG PAQR3 PAQR6 PARG PCDH17 PCDH9 PCDHA1 PCDHA10 PCDHA11 PCDHA12 PCDHA13 PCDHA2 PCDHA3 PCDHA4 PCDHA5 PCDHA6 PCDHA7 PCDHA8 PCDHA9 PCDHAC1 PCDHAC2 PCDHB16 PCGF3 PCSK5 PCYT1B PDE3A PDE7A PDGFB PDGFC PDGFRB PDHX PDIK1L PDK4 PDP2 PEAK1 PEG10 PER1 PER3 PEX5 PGAP1 PGAP2 PGM3 PHACTR2 PHC1 PHETA2 PHF21A PHLDB3 PHLPP2 PI15 PIAS4 PIK3CA PIK3CB PIK3R1 PIK3R3 PIP5KL1 PITPNA PITPNM2 PITPNM3 PLAG1 PLCG2 PLEKHA1 PLEKHA3 PLEKHA8 PLEKHF2 PLGLB1 PLGLB2 PLP1 PLPPR4 PLPPR5 PLXDC2 PLXNA1 PLXNC1 PMP22 POGLUT2 POLE3 POLR1D POPDC1 PPARD PPARGC1A PPIC PPIP5K2 PPM1D PPM1E PPP1R13B PPP1R15B PPP1R3D PPP1R9A PPP2CA PPP4R3B PRELP PRICKLE2 PRKAB2 PRKG1 PRKRA PRMT6 PROM1 PROSER1 PRPF40A PRPH2 PRR14L PRR3 PRRC2C PRRT4 PSD2 PTBP3 PTEN PTHLH PTP4A1 PTPN1 PTPN4 PTPRD PTPRK PTRH2 PURA PXDN PXMP4 PXYLP1 QKI QTMAN R3HDM4 RAB12 RAB15 RAB27A RAB30 RAB3C RAB40C RAB6B RAET1L RALGPS1 RAP1A RAP1GDS1 RAPGEFL1 RARB RASAL2 RBAK RBFOX2 RBMS2 RCC2 RCOR1 REL REPS2 RERE REST REV3L RFESD RFLNB RFX7 RHBDD1 RHOBTB1 RIC1 RIC3 RIC8A RIOK3 RIPOR2 RIT1 RLF RLIM RMND5A RNF122 RNF138 RNF141 RNF144B RNF150 RNF152 RNF169 RNF19A RNF214 RNF217 RNF39 RNPEPL1 ROBO1 RORA RPS15A RPS6KA3 RRAS2 RSKR RTKN2 RTL5 RTL6 RUNX1T1 RYBP SACK1F SAMD4A SAMTOR SAP30L SARM1 SBF2 SCAI SCAMP5 SCHIP1 SCML2 SCN3B SCN7A SCYL2 SDK1 SEMA5B SENP1 SERBP1 SERINC5 SERPINH1 SESN1 SESTD1 SETD5 SETDB1 SETDB2 SFXN3 SGCB SGK1 SGMS2 SH3BP5L SH3GLB1 SH3GLB2 SH3PXD2A SH3PXD2B SH3RF3 SHISAL1 SHPRH SHROOM2 SHROOM4 SIAH3 SIDT1 SIDT2 SIKE1 SIRT1 SIX5 SKI SLC10A7 SLC16A1 SLC16A10 SLC16A14 SLC16A2 SLC16A7 SLC22A7 SLC24A4 SLC25A15 SLC25A22 SLC25A44 SLC25A45 SLC2A14 SLC2A3 SLC30A10 SLC30A3 SLC31A1 SLC36A1 SLC39A13 SLC39A9 SLC43A1 SLC43A2 SLC5A8 SLC6A14 SLC6A17 SLC7A6 SLCO5A1 SLITRK3 SLK SMARCA2 SMARCC1 SMARCE1 SMIM12 SMIM17 SMPD3 SMS SMTNL2 SMURF2 SNIP1 SNRK SNTB2 SNX22 SNX24 SOCS7 SOWAHC SOX12 SOX6 SP1 SPARC SPAST SPATA2L SPEN SPNS1 SPRY1 SPRY4 SPSB4 SPTAN1 SPTY2D1 SRGAP2 SRSF10 SS18L1 SSC4D STAG2 STARD8 STARD9 STAT3 STC1 STK35 STK38L STMN2 STMP1 STRN STRN3 STRN4 STT3A STX16 STX17 SUB1 SUN1 SVEP1 SVIL SYNCRIP SYNGAP1 SYPL2 SYT2 SYT7 SYT9 TACC1 TADA2B TAF11 TAF5 TANC1 TBC1D7 TBCEL TBX21 TCF4 TDG TENM3 TET1 TET2 TET3 TFAP2C TFEB TFEC TGFB2 TGIF2 THAP8 THOC1 THPO THRA TIAM1 TIGD5 TIMCC TIMM8B TLCD3B TLCD5 TLL1 TMED9 TMEM127 TMEM132A TMEM151B TMEM169 TMEM178B TMEM179B TMEM183A TMEM229B TMEM234 TMEM236 TMEM250 TMEM255A TMEM259 TMEM33 TMEM44 TMEM65 TMEM86A TMOD3 TMPRSS3 TMTC3 TMUB2 TNFAIP1 TNFAIP3 TNFRSF11A TNFRSF1A TNRC18 TNRC6B TOP3B TP53INP1 TP53INP2 TPK1 TPM1 TRAF3 TRAF4 TRAF5 TRAFD1 TRAK2 TRAM2 TRIB2 TRIM24 TRIM63 TRIM66 TRIM9 TRPC6 TSC22D3 TSFM TSPAN14 TSPAN4 TSPAN9 TTC14 TTC9 TTYH2 TUBB2A TUBB2B TUBD1 U2SURP UACA UBE2E3 UBE2H UBE2K UBFD1 UBIAD1 UBN2 UBTD1 UBTD2 UBTF UBXN7 UCK2 UNC13B UNK UPK1B URB1 URM1 USF3 USP15 USP2 USP31 USP34 USP37 USP42 USP6NL VAMP7 VANGL1 VAPB VASH1 VASH2 VCL VCPKMT VEGFA VHL VIPAS39 VPS13A VPS25 VPS36 VPS37C VTA1 WAC WASF1 WASF2 WBP1L WDFY1 WDFY3 WDR26 WDR37 WDR81 WNT10B WNT8B WSCD2 XKR4 XKR6 XKR7 XPNPEP1 XPO4 XPO5 XRN1 XXYLT1 YBX3 YPEL2 YRDC YWHAE YY1 ZBTB10 ZBTB20 ZBTB21 ZBTB34 ZBTB37 ZBTB40 ZBTB41 ZBTB43 ZBTB46 ZBTB47 ZBTB5 ZBTB8B ZC4H2 ZCCHC17 ZDHHC21 ZDHHC5 ZER1 ZFP36 ZFP36L1 ZFP91 ZFX ZFYVE26 ZHX3 ZIC5 ZKSCAN3 ZKSCAN4 ZMIZ1 ZMYM2 ZNF24 ZNF282 ZNF362 ZNF366 ZNF469 ZNF512B ZNF518B ZNF532 ZNF609 ZNF641 ZNF704 ZNF852 ZSCAN25
Column: 12885_2021_8714_MOESM1_ESM.xlsx-Table_S13-Table_S13_Prediction_of_ceRNA_interacting_with_HERH-4
Caption: tissue samples, including HCC primary and recurrent tissues from patients undergoing liver transplantation (Table S**1**)  Additional file 1

Genes (1732): AACS ABCB6 ABCC5 ABCF1 ABHD17C ABHD3 ACAN ACAP2 ACSL4 ACSM1 ACTB ACTL10 ACVR1 ACVR1B ACY3 ADAM10 ADAM15 ADAR ADCK2 ADGRD1 ADGRV1 ADIPOR1 ADISSP ADNP ADSS2 AFTPH AGBL5 AGGF1 AHNAK AHNAK2 AIDA AIFM2 AJUBA AKIP1 AKR1B1 AKR1B10 AKR1B15 AKR1C1 AKR1C3 ALDH18A1 ALG1L2 ALYREF AMOTL1 ANKRD10 ANKRD29 ANKRD65 ANKS6 ANLN ANO10 ANO5 ANO6 ANP32E ANXA2R AP1AR AP1S3 AP4E1 AP5S1 APC APEH APH1A APOL5 APPL1 ARF1 ARFIP1 ARHGAP11A ARHGAP11B ARHGEF18 ARHGEF37 ARHGEF39 ARHGEF5 ARL15 ARMC1 ARMC9 ARNT ARPC5 ARPIN ARPP19 ARSF AS3MT ASCL1 ASPH ASPM ATG13 ATP11A ATP1A1 ATP1A4 ATP1B1 ATP2A2 ATP2B2 ATP2B4 ATP5MC2 ATP6AP1 ATP6V0A1 ATP6V0B ATP6V0E1 ATP6V1A ATP6V1C1 ATP6V1C2 ATP8B1 ATP9A ATPAF1 ATRIP ATRX AURKA AURKB AXIN1 AZIN1 B3GNT2 B3GNT5 BACH2 BAG2 BAIAP2L2 BAK1 BAX BBLN BBS4 BCAT1 BCL2A1 BCL2L11 BCL7A BCL7C BCL9 BCORL1 BEND3 BFAR BID BIRC3 BIRC5 BMAL2 BMI1 BMP2K BMP4 BMPR1A BOD1 BOLA2B BOLA3 BORCS6 BORCS7 BPGM BPNT1 BPNT2 BRAT1 BRCA1 BRD3 BRD8 BRI3BP BRIP1 BSCL2 BSN BTN2A2 BTNL8 BUB1 BUB1B BUB3 C12orf75 C15orf61 C18orf21 C1D C1orf115 C1orf226 C1orf74 C2orf69 C3orf62 C4orf46 C5orf15 C5orf24 C5orf34 C5orf58 C8orf33 C9orf40 CA13 CA7 CACYBP CADM1 CALCRL CALM2 CAMSAP1 CANX CAP2 CAPG CAPZA1 CARD6 CASP10 CASP2 CASP3 CASP7 CCDC121 CCDC170 CCDC34 CCDC62 CCDC77 CCDC80 CCDC88A CCDC91 CCL11 CCL20 CCL25 CCNA2 CCNB1 CCNB2 CCNE2 CCNF CCT3 CCT4 CD109 CD200 CD34 CD46 CD58 CDC20B CDC25B CDC25C CDC27 CDC45 CDCA3 CDCA5 CDCA7L CDH23 CDHR5 CDIPT CDK1 CDK14 CDK8 CDKN2A CDKN2AIP CDKN2C CDKN2D CDKN3 CDS1 CEBPA CELSR2 CELSR3 CENPB CENPF CENPH CENPI CENPK CENPM CENPO CENPP CENPQ CENPU CENPV CENPW CEP128 CEP250 CEP350 CEP55 CEP83 CERS2 CFAP126 CFAP418 CFAP97 CFHR2 CFHR5 CFL1 CGNL1 CHAF1A CHAF1B CHCHD4 CHEK1 CHML CHPT1 CHRNA3 CHRNA5 CHST1 CHST10 CHTF18 CIAO2A CIITA CISD1 CISD2 CISH CKAP2 CKAP4 CKLF CKS1B CKS2 CLCN4 CLDN15 CLDN7 CLGN CLIC5 CLN6 CLTA CMPK1 CMPK2 CMTM4 CNIH4 CNNM4 CNOT8 CNTNAP2 COA6 COA7 COCH COL15A1 COL1A1 COL1A2 COL3A1 COL5A1 COL5A2 COL5A3 COL6A3 COL8A1 COLGALT1 COMMD4 COMMD5 COPRS COQ2 CORO1C CORO2A COX6A1 COX7A2L COXFA4L2 COXFA4L3 CPD CPE CPLX2 CPSF4L CPSF6 CREB3L3 CREBL2 CREG1 CREM CRIP3 CRP CSNK1G3 CSPG5 CSTA CSTB CSTF1 CSTF2 CSTF3 CTCF CTDP1 CTHRC1 CTNNB1 CTR9 CTSC CTSD CTSH CTSK CTSV CWC27 CXCL10 CXCL6 CXCL8 CYC1 CYP11A1 CYP1B1 CYP2S1 CYP4F22 CYREN CYRIA CYRIB CYTH4 DAG1 DAP DARS2 DAZ2 DBNDD2 DCK DCP1B DDAH1 DDC DDX10 DEAF1 DEGS1 DEK DELE1 DENND10 DENND1B DENND2C DENND5A DEPDC1 DEPDC1B DERL1 DESI2 DGAT1 DGAT2 DHRS13 DHX33 DHX57 DIAPH3 DIPK1A DLGAP5 DMP1 DNAH14 DNAJB9 DNAJC14 DNAJC25 DNASE1 DNM3 DNMT1 DNPH1 DOK5 DOLK DOLPP1 DONSON DOP1B DPH2 DR1 DRAM1 DSCC1 DSN1 DTL DTX4 DTYMK DUSP12 DUSP23 DUT DYNC2I2 DYNLL1 DYRK2 DYRK3 DZIP1 E2F2 E2F5 E2F7 EBF1 EDA2R EDAR EDEM3 EDNRA EEA1 EED EFCAB11 EFNA4 EFR3A EGLN1 EHF EID2B EIF1AX EIF1AY EIF2D EIF4EBP2 ELANE ELAVL1 ELMOD2 ELOVL7 EML6 ENAH ENC1 ENTPD7 ENTREP3 EPB41L1 EPRS1 ERBB3 ERCC6L2 ERICH5 ERLEC1 ERO1B ESCO2 ETAA1 ETV5 ETV7 EVI5 EXD3 EXOC8 EXOG EZH2 F11R F2RL1 F8A1 F8A2 FAABTP FABP6 FADD FAM120A FAM124B FAM151A FAM168B FAM171B FAM20B FAM241A FAM50B FAM91A1 FANCB FANCD2 FAP FASTKD1 FASTKD3 FAT1 FBXO2 FBXO28 FBXO43 FBXO46 FBXO5 FCAMR FDXACB1 FECH FEN1 FERMT1 FGD6 FGGY FIBP FLAD1 FLVCR1 FLYWCH2 FN1 FNDC1 FOXM1 FOXN2 FOXS1 FPGS FPGT FRAT1 FRS2 FTH1 FTL FZD5 FZD6 GAB1 GABPA GALNT10 GALNT18 GANC GAS2L3 GAS7 GBA1 GBP7 GCC1 GDE1 GDNF GEMIN6 GEMIN7 GFPT1 GGH GID8 GIGYF1 GINS1 GIT2 GJA5 GLB1L GLCCI1 GLMP GLS GM2A GMCL1 GMNC GMNN GMPS GNA12 GNB5 GNG10 GNPAT GOLGA3 GOLM1 GOLPH3L GOLT1B GORAB GORASP2 GPAA1 GPANK1 GPATCH4 GPC3 GPKOW GPN3 GPNMB GPR137 GPR137B GPR160 GPR176 GPR180 GPR88 GPSM1 GPSM2 GPX1 GPX2 GPX7 GRAMD1A GRB2 GREB1L GRHL1 GRINA GRPEL2 GRTP1 GSDME GSKIP GTPBP4 GTSE1 GUK1 H1-0 H1-1 H1-2 H1-3 H1-4 H1-5 H2AC1 H2AC11 H2AC12 H2AC13 H2AC14 H2AC15 H2AC16 H2AC17 H2AC19 H2AC20 H2AC21 H2AC4 H2AC6 H2AC7 H2AC8 H2AX H2AZ1 H2AZ2 H2BC12 H2BC13 H2BC14 H2BC15 H2BC17 H2BC18 H2BC21 H2BC3 H2BC5 H2BC9 H3-3A H3-4 H3C1 H3C10 H3C11 H3C12 H3C13 H3C2 H3C3 H3C4 H3C6 H3C7 H3C8 H4C1 H4C11 H4C12 H4C13 H4C15 H4C16 H4C2 H4C3 H4C4 H4C5 H4C6 H4C7 H4C8 H4C9 HACD2 HACD3 HASPIN HAUS2 HAUS3 HAUS4 HAUS6 HAX1 HDGF HEATR1 HEATR6 HELLS HERC4 HES6 HEXIM2 HEY1 HFE HHEX HINT1 HJURP HJV HKDC1 HLA-DMB HLTF HM13 HMCN2 HMGB2 HMGB3 HMGN2 HMGXB4 HNF4G HNRNPAB HOMER1 HOXA13 HRCT1 HROB HSD17B11 HSD3B7 HSPA13 HSPA1A HSPA1B HSPA4L HSPB1 HTATIP2 HTATSF1 HTR4 HTRA1 HTRA3 HYCC1 HYKK HYLS1 HYOU1 IARS2 IBSP IER3IP1 IFI30 IFT81 IGF2BP2 IGIP IGSF3 IKBKE IL17D IL1RN IL32 IL34 ILDR2 ILF2 ILF3 IMPA2 INAVA INCENP INTS13 INTS7 INTS8 IQGAP3 IRAK1 IRAK2 IRF1 IRF2 IRF2BP2 IRF5 IRF6 ISM1 ITGA2 ITGAV ITGAX ITGB1BP1 ITGB3 ITPKA ITPRIPL2 JADE2 JCAD JMJD4 JPT1 JTB KALRN KATNB1 KCMF1 KCNB1 KCNJ4 KCNK1 KCTD10 KCTD3 KDELR2 KDELR3 KDM4C KDM5B KDSR KHDRBS3 KIF11 KIF14 KIF15 KIF20A KIF21A KIF23 KIF24 KIF2C KIF4A KIFC1 KIRREL1 KLB KLHL12 KLHL2 KLHL5 KLHL7 KNL1 KNOP1 KNSTRN KPNA7 KRT10 KRT222 KRTCAP2 LAD1 LAGE3 LAIR2 LAMA4 LAMB3 LAMC1 LAMP2 LAMTOR2 LANCL2 LAPTM4B LARS2 LBR LCLAT1 LCN2 LCTL LDAH LDLRAD1 LGALS1 LGALS4 LGALS8 LGI2 LGR6 LIMK1 LIMK2 LIN9 LIPA LIX1L LMAN2L LMNB1 LMNB2 LMTK2 LOXL2 LOXL4 LPGAT1 LRP12 LRP6 LRRC14 LRRC20 LRRC39 LRRC42 LRRC58 LRRC63 LRRCC1 LSM11 LSM14B LSM6 LTAP1 LTB LYNX1 LYPD8 LYPLA1 LZTS1 MACO1 MACROD2 MAGEA1 MAGEA12 MAGEA2B MAGEA4 MAGEA6 MAL2 MAMLD1 MAN1A2 MANBAL MANEAL MANF MANSC1 MAP2 MAP2K2 MAP3K13 MAP3K15 MAP3K7CL MAP4K2 MAPKAP1 MAPKAPK2 MAPT MARCHF1 MARVELD2 MAST3 MATCAP2 MAVS MBOAT1 MBP MBTPS2 MCHR1 MCM3 MCM4 MCM5 MCM6 MCM7 MCMDC2 MCUB MDH1 MDK MDM4 MED14 MELK MESP1 METTL13 METTL18 METTL21A METTL6 MEX3A MFAP1 MFAP3L MFF MFSD1 MGAT2 MGAT4A MGAT4B MICB MIEF1 MINAR2 MIS18A MIS18BP1 MKI67 MLEC MLLT11 MLN MMD MMP24OS MMP7 MMS22L MND1 MNS1 MOB3B MOSPD1 MPC2 MPV17L MPZ MPZL1 MRFAP1L1 MRPL11 MRPL13 MRPL15 MRPL17 MRPL24 MRPL37 MRPL51 MRPL53 MRPL55 MRPL9 MRPS14 MSH2 MSMP MSR1 MSTO1 MTARC1 MTBP MTDH MTMR11 MTPN MUC12 MUC13 MVP MYBL1 MYCL MYCN MYO5C MYO7B NAA40 NABP2 NAGA NAIF1 NARF NAV3 NAXE NBN NCAPD2 NCEH1 NCKAP1 NCLN NCOA2 NDC1 NDC80 NDE1 NDST1 NDUFA1 NDUFA8 NDUFAF8 NDUFC1 NEB NECTIN3 NEDD1 NEK2 NEMP1 NENF NEU4 NF2 NFKB1 NFXL1 NIPA2 NLRP11 NMB NME1 NOTCH1 NOTCH3 NPRL3 NR1D2 NR2F6 NR6A1 NRAS NREP NRG4 NRL NRM NRXN2 NSD2 NSF NSL1 NSMCE2 NT5DC2 NTN1 NUAK1 NUCKS1 NUDCD1 NUDCD2 NUDT12 NUDT2 NUP133 NUP155 NUP210 NUP62 NUS1 NUSAP1 NWD2 NXN NXT2 OAZ1 OCLN OGFOD3 OIP5 OLFM2 OLFML2A OLFML2B OTUD6B OTX1 PADI2 PAG1 PAICS PALLD PAPPA2 PAQR4 PAQR5 PARD6B PARP1 PARP12 PARPBP PBX3 PCDHAC2 PCDHGB2 PCLAF PCMTD2 PCNA PCOLCE2 PCSK5 PCYOX1 PDE4DIP PDRG1 PDXP PDZD11 PEA15 PEDS1 PEX19 PEX39 PFAS PFDN4 PGAM1 PGAP1 PGBD5 PGM2 PHOSPHO2-KLHL23 PHTF1 PI3 PI4KB PIEZO2 PIF1 PIGK PIGR PIGW PIK3AP1 PIK3C2B PIKFYVE PIR PITPNM2 PJA1 PKM PKN3 PKNOX1 PLA2G2A PLA2G7 PLAA PLAU PLCE1 PLEKHA8 PLEKHF2 PLEKHG1 PLK1 PLP2 PLS3 PLVAP PLXNC1 PMCH PMVK PNKD PNMA1 POFUT1 POGLUT2 POGLUT3 POLA1 POLA2 POLD3 POLE4 POLG POLR3F POMGNT1 POMK POSTN PPARGC1B PPIH PPIP5K1 PPM1E PPME1 PPP1CC PPP1R11 PPP1R14B PPP1R16A PPP1R18 PPP2R5A PPT2 PRC1 PRDM10 PRDX1 PRG4 PRIM1 PRIMPOL PRKACB PRKCE PRKDC PRKRIP1 PRLR PRODH PRRC2C PRRX1 PRSS1 PRSS12 PRSS3 PRXL2A PSAP PSKH1 PSMB4 PSMD1 PSMD14 PSMD4 PSME3 PSMG2 PSMG3 PSPH PSRC1 PTGER3 PTGES3 PTGFR PTGFRN PTH2R PTMA PTPN14 PTPRF PTPRJ PTPRU PTRHD1 PTTG1 PTTG2 PUF60 PUS7 PXMP4 PYCARD PYCR2 PYGO2 PYROXD1 QNG1 QSER1 RAB10 RAB11FIP4 RAB15 RAB1A RAB27A RAB29 RAB3B RAB5IF RAB6D RABGGTB RACGAP1 RAD1 RAD21 RAD51AP1 RAD54L RADX RALGAPB RAN RAP2A RARRES1 RASAL2 RASEF RASGRP3 RASSF3 RASSF4 RBBP7 RBBP9 RBL1 RBM12B RBM23 RBM3 RBM45 RBM47 RBM8A RBPMS2 RCBTB1 RCCD1 RCOR3 RDH10 RDM1 RDX RECQL5 REEP1 RFC3 RFWD3 RFX5 RFX7 RFXAP RGS16 RGS3 RGS5 RHOA RHOF RIF1 RIPPLY3 RLIG1 RMI1 RNF130 RNF139 RNF157 RNF187 RNF213 RNF220 RNF34 RNFT2 ROMO1 ROR2 RPA1 RPA3 RPL13A RPL22L1 RPL30 RPL35 RPL37 RPL39L RPL6 RPL8 RPLP0 RPLP1 RPRD1A RPRD1B RPRD2 RPS10 RPS2 RPS20 RPS3 RPS6KA4 RPS9 RPSA2 RPUSD2 RPUSD3 RRAGD RRM1 RRM2 RRM2B RRS1 RSBN1L RSF1 RSL1D1 RTN3 RTN4RL1 RUMY1 RUNX1 RWDD4 RXYLT1 S100A10 S100A16 S100A9 S100P S1PR2 SAA1 SAA2 SAC3D1 SACK1D SACK1G SACK1H SAE1 SAMD1 SAMM50 SANBR SAP30L SATB2 SAXO6 SBNO1 SCAI SCAMP3 SCCPDH SCGN SCNM1 SCRN3 SDE2 SDHC SEC61G SELENOI SELENOM SELENOT SEMA4F SEMA5B SENP1 SEPHS2 SEPTIN3 SEPTIN8 SERBP1 SERP2 SERPINH1 SETD7 SETX SEZ6L2 SF3B4 SF3B6 SFT2D3 SGO1 SH3PXD2A SH3RF1 SHE SHF SIRT6 SIT1 SIX1 SKA1 SKAP2 SLAMF8 SLBP SLC10A7 SLC16A10 SLC16A9 SLC19A1 SLC1A4 SLC22A15 SLC22A24 SLC23A2 SLC25A22 SLC25A39 SLC25A5 SLC26A2 SLC2A10 SLC31A1 SLC33A1 SLC33A2 SLC34A3 SLC35A2 SLC35C1 SLC35E3 SLC35F6 SLC35G2 SLC38A1 SLC38A6 SLC39A1 SLC39A3 SLC39A9 SLC41A3 SLC43A3 SLC46A1 SLC4A7 SLC51B SLC61A1 SLC68A1 SLC6A9 SLC71A1 SLC7A9 SLC9A6 SLCO2B1 SLPI SMAD1 SMAD4 SMARCC1 SMC1A SMC2 SMC4 SMG8 SMIM10 SMIM11 SMIM13 SNAP47 SNAPIN SNRPE SNRPF SNTA1 SNTB1 SNTG2 SNX27 SNX4 SNX7 SOAT1 SOD2 SORCS2 SORT1 SOWAHA SOX13 SPAG5 SPAST SPATS2 SPC24 SPC25 SPCS2 SPIN4 SPINK1 SPINK5 SPON2 SPOPL SPP1 SPPL2A SPRING1 SPRR2E SPRR2F SPRTN SPRY1 SPSB2 SPX SQLE SQSTM1 SRBD1 SRFBP1 SRGAP2 SRP9 SRPRB SRXN1 SSC4D SSR1 SSR2 SSRP1 SSTR2 SSX2 SSX4B SSX7 ST3GAL3 ST6GAL1 STAMBPL1 STAU2 STEAP1 STEAP2 STIL STK31 STMN1 STMND1 STOML1 STRC STS STX6 STXBP1 STXBP6 SUB1 SUCO SUFU SULF1 SUMO2 SUMO3 SUSD4 SUV39H1 SUZ12 SYCE1 SYNE3 SYPL1 SYT12 TACC2 TACC3 TAGLN2 TALDO1 TAPBP TARBP1 TAS2R13 TAS2R9 TBC1D12 TBC1D13 TBC1D16 TBC1D24 TBC1D31 TBL2 TCEA2 TCF19 TCFL5 TCN2 TCP10L TDRKH TET1 TFAM TFAP4 TFDP1 TFRC TGM2 THAP5 THAP8 THBS2 THEM4 THEM6 THOC3 THUMPD3 THY1 TIE1 TIFA TIMELESS TIMM29 TIMM8A TIPRL TKT TLR1 TM4SF20 TM9SF2 TMBIM4 TMC7 TMCC1 TMED2 TMED5 TMEM101 TMEM106B TMEM106C TMEM107 TMEM138 TMEM147 TMEM14A TMEM14B TMEM150B TMEM164 TMEM167B TMEM168 TMEM177 TMEM186 TMEM198 TMEM203 TMEM209 TMEM218 TMEM237 TMEM239 TMEM250 TMEM263 TMEM267 TMEM273 TMEM38B TMEM45B TMEM60 TMEM64 TMEM68 TMEM80 TMEM9 TMEM97 TMEM98 TMPO TMPRSS3 TMTC3 TNFAIP8 TNKS TOMM20 TOMM22 TOMM40L TOMM5 TOMM70 TONSL TOP1MT TOP2A TOP6BL TOR1AIP1 TOR1AIP2 TOR3A TP53 TP53I3 TP53RK TPGS2 TPM1 TPM3 TPP1 TPRN TPX2 TRABD2B TRAF3IP3 TRAF5 TRAK2 TRAM1 TREM2 TRIM14 TRIM25 TRIM31 TRIM37 TRIM45 TRIM47 TRIM55 TRIM59 TRIM6 TRIM65 TRIM68 TRIO TRIP13 TRMT10C TRMT1L TRMT2B TROAP TRPM4 TRUB1 TSLIG3A TSN TSNAX TSPAN3 TSPEAR TTC13 TTC23 TTC39A TTK TTL TTLL7 TTYH3 TUBA1A TUBA1B TUBA1C TUBA4A TUBA8 TUBB TUBG1 TULP4 TWF1 TWF2 TXN TXNL4A TXNRD1 TYMS TYW3 UBAC1 UBAC2 UBAP2L UBD UBE2A UBE2D3 UBE2I UBE2T UBE2V2 UBE2W UBE2Z UBQLN4 UBR3 UBTF UBXN2A UBXN2B UCHL5 UCK2 UFC1 UGDH UGT2A3 UGT3A1 UGT3A2 UHMK1 UHRF1 UNC119B UNC5CL UNKL UQCC6 UQCR10 UQCRH URB2 USF3 USP1 USP37 UTP25 UXS1 VANGL1 VASH2 VCAM1 VCAN VIL1 VIM VMA21 VPS28 VPS29 VPS33A VPS53 VSIG10 VSTM4 WASHC5 WBP1 WDR26 WDR3 WDR36 WNK4 WNT3 XPR1 YWHAH YWHAQ YY1AP1 ZBED1 ZBED11 ZBED8 ZBTB14 ZBTB41 ZBTB9 ZC3H11A ZC3H18 ZC3HAV1 ZC3HC1 ZCCHC14 ZDHHC12 ZDHHC13 ZFC3H1 ZFP62 ZFP64 ZFP82 ZFP91 ZFTRAF1 ZHX1 ZHX3 ZIC4 ZMAT2 ZMAT3 ZMPSTE24 ZNF112 ZNF143 ZNF148 ZNF174 ZNF212 ZNF273 ZNF3 ZNF300 ZNF318 ZNF436 ZNF45 ZNF473 ZNF484 ZNF516 ZNF518A ZNF541 ZNF544 ZNF555 ZNF564 ZNF605 ZNF623 ZNF627 ZNF654 ZNF668 ZNF669 ZNF672 ZNF678 ZNF696 ZNF697 ZNF707 ZNF75A ZNF777 ZSCAN22 ZSWIM1 ZW10 ZWINT ZYG11B
Column: 12885_2021_8714_MOESM1_ESM.xlsx-Table_S13-Unnamed_2
Caption: tissue samples, including HCC primary and recurrent tissues from patients undergoing liver transplantation (Table S**1**)  Additional file 1

Paper: PMC8390207
